Paper: PMC8696673
Source: Rummagene, which extracts columns of genes from supplementary tables. Genes are given as human symbols even where the study used another organism, and not in the table's order.

Column: DataSheet_1.docx-1-Table_S2_Differentially_expressed_mRNAs_and_lncRNAs_with_log2_fold_change_0_585_and_adjusted_P_value_0_05_7
Caption: of data. The spatial distribution of samples was demonstrated by a PCA plot ( **Supplementary File S1**)  Click here for additional data file
Genes (383): ABI3 ACKR3 ADGRG1 ADGRG5 ADPRM ADRB2 AGAP1 AGO3 AIMP1 ALAS1 AMMECR1L ANKRD36B AOAH APBB1IP APMAP APOBEC3C APOBEC3G APPL1 AREG ARID5B ARRDC3 ASCL2 ATF7IP2 ATG101 ATP2B4 B3GAT1 BAG4 BCOR BET1 BEX2 BICD2 BIRC3 BNIP2 BRIX1 BTG3 BUD13 C12orf75 C14orf119 C18orf21 C1orf21 CACNA2D2 CALHM2 CAMK2N1 CASP2 CCDC102A CCDC117 CCDC126 CCDC127 CCDC59 CCL4 CCL5 CCR2 CCR5 CD244 CD300A CD69 CD83 CD8A CD8B CDC42EP3 CDK2AP2 CDKN2AIP CEP19 CHST12 CHSY1 CISH CKS2 CLIC3 CLK1 CLN5 CMKLR1 CNNM3 COL6A2 COLGALT2 COPS2 CRKL CRNKL1 CRTAM CSNK1D CST7 CSTA CTBS CTLA4 CTSW CX3CR1 CXXC5 CYTH4 DAG1 DBF4 DCAF12 DCAF7 DDIT4 DDX18 DENND2D DIS3 DNAJB9 DNAJC13 DNAJC2 DNTTIP2 DUSP4 DUSP7 EAF2 EAPP EFHD2 ELF4 EOMES ERLIN1 ERMN EXOC8 FAM13A FAM204A FAM43A FASLG FBXO33 FBXO45 FEM1B FEZ1 FGFBP2 FGR FNDC3A FUCA1 GAB3 GADD45A GCC2 GCFC2 GFI1 GIMAP4 GLS GNLY GOLPH3L GORAB GPCPD1 GPR132 GPR137B GPR174 GPR68 GRPEL1 GZMA GZMH GZMM H2AC8 H2BC21 H2BC5 HAUS3 HDIP1 HIVEP1 HMGB2 HNRNPDL HOPX IBTK IFFO2 IFI44 IFI44L IFIT5 IFT57 IGIP IKZF3 IL2RB IL6ST IMPACT INPP4B INTS5 IRS2 ITGA6 ITGAL ITGAM JAZF1 JMJD1C KANSL1L KCTD5 KEAP1 KHDC4 KIAA1671 KIAA2013 KIF5B KLRD1 KLRG1 LASP1NB LATS2 LDB1 LEPROTL1 LLGL2 LPAR5 LPCAT1 LST1 MAD2L1 MAP1S MAP4K3 MATK MECP2 METTL13 MICAL2 MLEC MLLT3 MOB3A MOB3C MORC2 MRPL1 MS4A7 MXRA7 MYADM MYCBP2 MYLIP MYO1F NAA30 NACC2 NAP1L3 NAP1L5 NAPEPLD NBEAL2 NCALD NDEL1 NFATC2 NFKBIA NFKBIZ NKG7 NLRC3 NOP58 NPC1 NT5C3A ODC1 ORC3 PAFAH2 PALLD PALS1 PAQR8 PARS2 PCLAF PDE4A PDGFD PELI1 PET117 PHF13 PHF23 PIBF1 PIGA PIGK PIK3CG PKNOX1 PLEK PLEKHF1 PLEKHF2 PLEKHG3 PLEKHO2 PNP POFUT4 PPP1R10 PPP1R18 PPP2R2B PRAG1 PRF1 PRR5 PRR5L PRSS23 PSD4 PTCH1 PTGDR PTPN1 PTPN7 PTPRE PYM1 PYROXD1 RAB37 RAB39B RAB8B RAP2A RASA1 RASGEF1A RASSF1 RBBP8 RGS1 RGS2 RGS3 RGS9 RHOU RNF34 RUFY2 RUNX3 S1PR5 SAMD12 SASH3 SBK1 SC5D SEC24C SELENOS SERPINA1 SESN2 SGK1 SGMS1 SGTB SH2D3C SIT1 SLAMF7 SLC15A4 SLC1A5 SLC25A44 SLC27A3 SLC6A16 SLFN11 SMAD5 SMAD7 SMCHD1 SMIM14 SMIM3 SNAI3 SNIP1 SNRPD1 SNTB2 SP3 SPIN4 SPRING1 ST8SIA4 STAM STAP1 STOM STX7 SYT11 SYTL2 TARP TATDN1 TBC1D10C TBC1D2B TBX21 TGFBR1 THEMIS2 THUMPD2 TIGD1 TIPARP TIPE2 TMEM181 TMEM223 TMEM250 TMEM273 TMEM64 TNFAIP3 TNFRSF1A TNFSF13B TNFSF14 TOB2 TOR1AIP1 TP53RK TPST2 TRAPPC13 TRIM32 TRIM68 TRIM8 TRMT10C TSLIG3B TTC16 TTC22 TTC32 TTC38 TWF1 UBE2H UBE2V2 VCL VKORC1L1 VRK1 XAF1 XCL1 YOD1 YPEL1 YWHAG ZBTB10 ZBTB24 ZBTB7A ZEB1 ZEB2 ZFAND1 ZNF101 ZNF200 ZNF232 ZNF256 ZNF260 ZNF273 ZNF397 ZNF43 ZNF573 ZNF678 ZNF683 ZNF746 ZNF92 ZSCAN21
